Source: Rummagene, which extracts columns of genes from supplementary tables. Genes are given as human symbols even where the study used another organism, and not in the table's order.

Genes (1844): TRAIP, FANCD2, LIPN, UBXN1, GANC, KNL1, FBN2, IDH3A, LYST, PUDP, TBC1D17, PHB1, USP1, PITPNB, PLD4, THEM5, GDF15, ALDH16A1, CD2, EDEM2, KATNAL2, CDCA4, SESN2, DMTN, NAXE, MZB1, PXN, UTP3, CKAP2L, ATXN7L3B, ZNF689, GZMH, RASSF2, CCDC86, LARP4B, PSMA4, XPA, DLAT, UBE3C, ACSM3, HJURP, TUFT1, PRTN3, CLIC4, APEX1, IL17RA, S100A4, PSMD10, TAF8, NHLRC2, PSMB7, CDKAL1, ANKMY2, DNTT, MED31, DCTN2, RACGAP1, ICAM3, ABRAXAS2, C1GALT1C1, POM121, ATF6, SLC44A4, EYA3, GALNT3, HDHD3, VAMP5, DSP, FLYWCH1, WDR35, ATP5F1B, ATAD2, HYOU1, ZNF646, NUP35, CDC6, CBFA2T3, POLR2K, CDC14B, IGBP1, UHRF1, MIS18A, FANCI, S100A11, CD3E, IPO11, EEF1D, JUP, MBIP, TBCD, L3MBTL2, FHDC1, ZNF773, CD180, CD72, PRXL2B, MAFK, SERPING1, ARHGAP28, CHD3, COPS8, GMFB, PLCB2, ARFGAP3, BCL6, ZRANB3, MACROH2A1, PATZ1, CYBB, ATXN3, UTP20, ADI1, CD74, GPS2, STING1, DTYMK, CD82, PSMD14, PPP1R7, CXCR4, LRP10, INPP1, CASP1, GLOD4, EMD, PTPRT, SLC27A3, CMBL, TMOD1, SF3B4, TIMM44, NR2C2AP, SUCLG2, TALDO1, RHBDD3, CENPF, PITPNM1, FAM3A, MACIR, COBLL1, ADCK5, ZNF281, GCSH, PMS1, CAPNS1, DOCK8, KIF18A, MRPL16, ALKBH6, CREB3L4, MASTL, SCML2, GLRX, AIG1, MLKL, COX11, ATG14, PITPNC1, KDM1A, DPH7, ZCCHC7, DNAJC24, CDV3, ST3GAL2, DYNLT1, SKA1, SMIM24, ABCB8, ARHGAP45, RAD51C, SHCBP1, HPS1, CDCA7L, NLE1, LSM7, CHI3L1, USP16, ALDH18A1, MAP2K6, ARHGAP11A, ZNF654, DBF4, OAZ2, ZBTB33, CD38, AK1, PLSCR1, AZIN2, CHLSN, HMGB1, GOLGA2, WASHC2A, TWSG1, NAPB, ITGA4, GM2A, FOXM1, SLC16A1, TCF4, PHF6, GPC4, RHAG, BICD2, IKZF3, SLC25A3, EPN1, AIFM1, TP53I3, CD3D, LUZP1, CD247, GKAP1, SGPL1, MED25, CDC7, SINHCAF, HSPBP1, TXLNA, TMC6, GSTO1, ABHD13, NSUN6, GTF2B, TLE1, QDPR, NSF, TMEM263, PSAP, UBE2C, TSLIG1, ACYP1, ST13, EIF2S3, HLTF, RUSC1, LRRC25, GPSM3, YARS1, KANSL3, TRIM58, POU2F1, LONP1, HMGB3, LRRC59, FMNL1, MCTP2, NRBP2, BCL2L13, CD2AP, IQGAP2, PLPP4, RXRA, CEP152, AKTIP, AVEN, ARHGDIB, KIFBP, CCT5, WAS, MSN, GZMB, CBX6, CCS, PSAT1, RFC1, RUVBL1, MROH1, AHI1, ZMYM1, PLEK2, SUZ12, IRGQ, CUEDC2, SPDL1, LRR1, HMGB2, PLCG2, RASSF1, RIPOR1, ATP8A1, ARHGAP25, NCAPG2, FBXO30, GCC2, ANAPC16, RNF130, NUMBL, HMG20B, WDR4, KALRN, YRDC, RNF214, PPP2R5B, PGP, HAUS3, MORC3, KIF13A, LAT2, TTK, SYDE1, SEC14L2, TSR3, ANXA11, PDXP, FBLN1, GON7, SGO2, TYMS, SEPTIN8, WASHC5, PPP1R18, PARP2, MYG1, FHL1, TBL3, EEF2, CARMIL2, CSRNP1, RPS6, ADM, RGS10, SFXN2, ZYX, FLNC, BLM, VILL, CFL2, PPME1, DACH1, BLMH, SPTA1, GRK2, CD63, TOMM40, DTD2, MAN2B2, EIF1AD, ZNF136, TRIM61, ARRDC1, HELLS, C18orf54, DENR, SORT1, ETV6, TF, SMS, RDX, SULT1B1, NCKAP1L, URGCP, NAT1, FNBP1L, SEPTIN6, CCDC88A, IPO9, CLEC12A, PPIA, EIF2B3, MAP4K1, RIF1, ITGA5, IFT20, PLCD1, QSOX1, SARAF, AASDHPPT, CCT6B, DNAJC11, HPRT1, MIEN1, GIPC1, SFT2D3, ZC3HAV1, LSP1, MMP9, SEMA4D, APOC1, ACOT7, MALT1, UNC119B, DCPH1, GRWD1, RARS1, NUF2, MLXIP, VAV1, IL6ST, SEPHS1, SHMT2, PKM, PIK3AP1, CPOX, CCDC51, TBC1D24, ETV3, CRYBG3, FARP2, RILPL2, BCL2, SNX12, CD4, CARD11, RAD51D, HID1, ECE1, DSC2, CCDC50, GIPC2, MBLAC1, THG1L, ERI1, SFXN4, FAM174C, CSTB, PKLR, TCAF1, CNN2, NMRAL1, SELL, CETN3, HMMR, CDCA8, SPI1, ELOVL6, IRS2, GCHFR, IFT54, GHITM, DERA, CKS1B, EDEM3, PDLIM5, RMI2, RO60, GMPR2, TXNDC16, RMI1, CEACAM6, ABCA1, EML3, DCAF11, TYW3, SMG7, GSTM3, ZHX2, HDLBP, PARVG, TUT4, COX17, HAUS1, DLGAP2, AASDH, CRYM, DHFR, SRSF8, PPCDC, DPP4, AGBL2, STK38L, POLK, PRRC2B, LCP1, ACSL6, SPN, CDC45, CD79B, DPP3, EEF1G, ABHD2, ZNF649, DTL, MPST, RRAGD, EVI2B, MCM9, ZNF184, LRMDA, TLE3, APBA2, NRAS, PPM1K, PPP1R14A, ARL4A, ZNF518A, STAU2, CTSD, LEPROTL1, PADI2, HERPUD2, CUTA, SYNE1, RCSD1, TMOD3, IFI16, CTPS2, DDIT3, COTL1, PDE3B, ZCCHC4, F13A1, MTHFD1, CRIPT, NIF3L1, ADA, HMGA2, VIM, APOO, PROS1, PIAS4, LILRB2, FBXO7, ANKRD10, TNPO2, ISCU, OCIAD2, ANLN, PEBP1, PAK4, ASF1B, SUN2, SRXN1, FTSJ3, ICAM2, ITGB7, ACTR1B, CELF2, RSRP1, APC, DSCC1, RCBTB1, ZNF92, DUSP12, RAB2B, NFAM1, SCAMP4, DOCK9, PDF, GAN, PSMD7, CCT6A, CCNDBP1, MCOLN1, SPA17, CDCA3, PIK3CD, TBL1XR1, RAP1GAP, SRR, CYP51A1, C1orf162, ZKSCAN5, FGFBP2, CEP78, FCGR3B, MAP9, SPTBN2, PAM, NIBAN1, ZNF275, TGFBR2, CSNK2A2, DNAJC28, STK17B, SVBP, FOXO1, MTFP1, CAVIN2, CALCOCO2, MDH1, DPY19L3, CLSPN, SPC24, SLC43A2, TPM1, ING4, MRPS10, RSAD1, MPC1, CASP2, ALOX5, FZR1, ANKLE1, COPS2, EIF2S2, MTX1, DENND2D, MAD2L2, TMPO, FCN1, ENOPH1, SCRN3, RPAP3, HOOK1, PCK2, HCLS1, TRIP10, POLQ, ZER1, CADM3, BTN3A3, CARD6, EXD2, ECT2, ANKRD9, TARS1, CHD6, YTHDF2, SCO1, HMGN5, SLC25A17, PNPLA2, SORL1, FAHD2A, LILRB1, GUSB, DDX1, FBXW4, TRGC1, AKAP9, ZIK1, LPP, CRISP3, GCAT, PFDN4, CPPED1, GCNT2, TAF6L, BOLA3, PRR12, SKP1, RPS27A, HBG1, CUL2, CENPA, CD48, GTF2E2, MCM10, SLC25A6, MBNL2, NUP42, GDPGP1, POC1A, DIAPH3, L3MBTL3, FAH, DUT, SEC14L4, SLC25A39, GLT8D1, UBAP2, HIVEP2, IFT88, CD8A, TSPYL1, MAT2A, TIMM22, NUCB2, PXK, LYPD3, TXNDC15, HDAC2, PAPOLG, BPNT2, C5AR1, KCTD18, FANCM, PKN3, SASS6, PRKCH, KIF15, TMEM209, UBE2T, FASTKD5, GIMAP2, NCF2, FASTKD2, GNPTAB, SKP2, ZBTB1, ANXA7, FH, ARL9, SATB1, SLC2A1, APEX2, ISG15, AMACR, OAT, CCDC9, ZNF367, NUDT7, LANCL1, AKAP1, CHAMP1, KIF20A, GBP2, CD37, LRRC40, CYFIP1, BCCIP, OSBPL7, ABCB6, NEK7, ISOC1, KANK1, SMYD5, EXO1, FAM8A1, CHD1L, TREML2, FBP1, PRSS57, CEBPG, FAM169A, PIR, ZBED4, POLD2, WASHC4, RIT1, SLFN5, FCHO1, SERPINB8, LRRFIP1, FBXL6, LCAT, LGALS1, ALMS1, ARHGEF1, RLF, PNPT1, GOT1, PCK1, MMADHC, ZNF440, GPT, NDRG1, MPEG1, SNX30, PLAA, RAC2, KMT5C, TRAP1, LIPT1, TPT1, MRPL35, SNX16, MBD3, CCDC43, CDC25C, NANP, ZNF526, GZMK, PSMA7, DONSON, PTX3, NUCKS1, FOXO3, GGCT, SPAG5, ATAD3B, SPTBN1, ESCO2, JMJD1C, NUDT5, HMGN4, DOCK11, ZBED3, ACTN1, ZFYVE1, CASK, FANCE, TBCA, HBQ1, ATAD3A, LY6K, FDXR, TGFB1, CD53, TPI1, MNDA, WDR48, EMG1, PACS1, ASL, HPS3, ALDH1A1, OASL, MYO1G, NDC80, CLIP4, ERF, LIMD2, PNPO, ACAD10, HCK, RASGRP2, HECTD1, BEND3, BACH1, IGFBP7, HGF, NLN, ZNFX1, PBRM1, BUB1B, TCF7, CCDC137, CHAC2, UBA7, GABARAPL2, COA7, HEXA, PLEC, MED16, PSMA3, ANKRD12, BCL7A, MAD2L1, AP1S2, CASP8AP2, DICER1, SLC26A6, LILRA2, OXSM, ARF4, WDR3, XPOT, CA1, HDHD2, ANKRD49, MAN2C1, LTBP1, SMARCA2, RNASET2, PTPN6, ZDHHC6, C3AR1, SFXN1, NAF1, ORC1, LRRCC1, FBXO5, NT5E, PDCD5, CSDE1, HPDL, MARCKSL1, PTPRC, SLC39A8, KIF22, CD9, MRPL39, GARS1, PRKCZ, CD58, DENND1C, BST1, NOP53, FAM114A2, TMEM160, DDB2, WDR77, SCLT1, IRAK1BP1, PGK1, FXN, ZNF264, MIS18BP1, CYFIP2, CLTB, DDO, QPCT, TIMP2, PDCD11, MANEA, FN3KRP, MED6, MALSU1, MISO1, APRT, SERPINF1, AHNAK, EDF1, SLC66A2, CCDC90B, APOBEC3A, TRAF3IP3, RAPGEF1, AKNA, SMARCAD1, POFUT4, SEC14L1, PHF3, BICRAL, ATP5MG, SH3KBP1, CDA, CLEC3B, FASN, B3GALT6, SIGLEC9, CELSR3, C19orf53, URB2, RBM41, RUNX3, ADH5, CXXC5, CDCP1, NAE1, PPP2R1A, RCC1, LCN2, MCMBP, STK26, ACSBG1, MAP3K9, CD81, KCNAB3, PSMB10, RIPOR2, BCR, RFWD3, PRMT9, UBFD1, GOLM2, ITGB2, WDR19, CHST12, CYBRD1, TEC, CDKN1B, ZNF8, RPL36AL, CD46, NUDCD1, SIVA1, LITAF, RRP36, CCNA2, MAFF, ZNHIT6, PHF21A, LTV1, PF4, KLF13, SDCBP, CYP7B1, RUNDC3A, ZCCHC24, ITM2B, SKAP1, TAF9B, FNDC3A, NECTIN2, YY1AP1, INPP4A, GLMN, MTSS1, BRCA1, TRIM37, LXN, PTPRN2, ASPM, TAF5L, DMXL2, PRF1, FAM3C, IDUA, BROX, KAT2A, STIM1, MYO1E, CTDSPL, POLR1B, PLXNC1, E2F1, DNM1, LCK, ORC6, TCIRG1, PHACTR2, CAMK2D, TM2D3, UNC93B1, COPS7A, ARID1B, TTI2, SPC25, BAZ2A, RIOK1, CUL5, GNA11, FKBP1A, MAP7D3, LSM8, TPX2, PTER, MRPL51, PYM1, GMPR, MRS2, CCDC124, CHD4, PVR, ARHGEF18, THUMPD3, USP19, RAD51AP1, LMO2, TAF10, TNFAIP8, ARHGEF39, MRPS35, CEP85, GOLPH3L, CA2, LANCL2, SRM, LGALS3, CDC42EP1, BPNT1, ITPKB, ANXA2, ATG7, SETD7, ACAT2, ADA2, APOBR, PPBP, ARFGAP2, PLEKHA1, POLE4, TRPC4AP, GALNT2, CXCR2, CHMP3, FCAR, APOOL, CAST, FOXP1, BANF1, DCLRE1B, RFC3, PGS1, AHSP, CCDC34, FAR1, GIMAP1, RAB27A, SLF2, PURB, CAND1, SLC46A3, CBR1, NCOA4, KIF11, FOXRED1, ZHX1, LIPA, PRPS1, TM9SF2, PPP1R2, SIDT2, EIF2B1, HDAC3, OLFM4, NIT2, FLAD1, RNF167, CD55, SIRPB1, LAIR1, IQGAP3, MAP4K5, NAIP, CCDC102B, CHAF1A, ELMO2, BAZ1A, MPHOSPH9, CEP43, RCCD1, STRBP, ALYREF, C4A, ZMYM2, WIPI2, SH2D2A, C1orf50, CPAP, WASHC2C, TPRG1L, IST1, TP53BP2, UBXN2B, PACSIN1, ABCC4, RAD23A, MAP4K2, XPNPEP1, PCGF5, NEK5, ACO1, MED1, TCEAL3, MAP2K4, RPS6KA4, USP5, PFAS, SNTB2, PTPA, CARS1, TCEA1, PLS3, UBQLN1, CRLF3, ACP5, USP21, AMPD3, DCXR, BCS1L, RASA2, SOAT1, AK2, VPS37C, LIG4, FAM184A, CCL5, DDX11, PUS7L, PCNA, PARPBP, ABCB10, CSF2RA, ZBTB24, AKR7A2, PCGF1, GNLY, PDZK1IP1, PTMS, SLC22A5, CDK1, ELL, CYTIP, DNAJC19, PNP, VANGL1, LAP3, BLVRB, CLIC2, CAPN2, MELK, ATG4A, ZNF438, HS2ST1, NHLRC3, BCL2L1, TRAT1, KBTBD11, CA3, ZBED6, IRF2BPL, RNF220, ITGAL, THEM6, PLEKHA4, H6PD, COA4, PHGDH, CENPE, ALDH3A2, UBE2N, PLK1, CCDC66, LIG3, RIGI, ODAD2, FHAD1, CHRAC1, TTC38, MRFAP1, MAK, NUDT2, MED18, DPP9, PTPRE, ZNHIT3, CMC1, PGM1, MYBL2, ZNF419, DOT1L, TUBGCP3, DDX18, PLEK, STX2, HAUS2, TMEM87B, ARL1, MON1A, DAP, DIPK2A, ERI3, MTCH2, EMC9, ODF2L, ITGAM, SIGIRR, FTH1, SLC40A1, CYBA, POGK, MYO5A, ZFAND6, SCOC, PA2G4, DOCK10, ANXA6, C2orf76, ADIPOR1, TIMELESS, OSBPL2, IL18, UCK2, UBE2D1, APOA1, TIMM8B, C11orf68, GLO1, CD36, FKBP3, MOB2, KDM3A, SYBU, EPCAM, MRPL4, CTSW, TNPO1, DDX5, VPS29, LSM3, MAP3K1, IQGAP1, STARD5, ANP32A, TRIT1, IPO7, XIRP2, METTL1, PLAUR, ABTB1, GZMA, GOPC, MAN1A2, S100B, TRDMT1, LCP2, GNPDA2, MRPL34, FIS1, KIT, SYNE2, C2CD2, PUS1, C2CD3, CTSH, TACC3, THOP1, NAA40, KIF23, TADA2B, NADK2, ARHGAP30, UBE2F, PADI4, CCDC71L, TAF1C, YOD1, RETN, ALDH2, TLR4, ATP2A3, FLNA, SRI, PPIL1, BID, DARS1, PAG1, CHRNA5, NAAA, OTULIN, NLRP14, TBX21, UBE2H, CIZ1, C1QBP, LRRC20, EEF1B2, RAB29, RAB42, NPC2, TSC22D4, CDCA2, ZNF740, NSD3, OIP5, PYCARD, FADS2, CBFA2T2, NUFIP1, RNF168, TNIK, RNF10, KCTD15, GDI1, EIF4A2, NR3C1, TOPBP1, CEP76, CREBRF, CCNF, TGOLN2, AP4M1, MFN1, UBE2M, ECM1, CAMK4, CD14, THBS4, MYH10, MFSD2B, CST7, SARS1, FANCG, TMEM97, SYDE2, UBL3, DNMT1, MRPL47, PTGR1, MPHOSPH10, XTBD1, SPECC1L, FBXL20, ZNF701, SPINT2, GZMM, POLD1, NARF, GBE1, BEND5, RTCA, FAM89A, MLH1, SPRTN, CA13, GRPEL2, FAU, PIK3CG, OSBPL1A, PDE4DIP, JMJD7, CIT, UTP25, PSMD4, TSR1, RCOR3, ANXA1, CHD8, SRPK2, BIN2, RNF216, PRPF38A, THBS1, NOTCH2, NACC1, ENGASE, RASSF5, ZNF746, AP1S3, SLC22A16, ELP4, AMD1, BAZ2B, EIF2AK1, ARG2, SYF2, SNUPN, CHST2, EIF6, CXorf38, S100PBP, UACA, NEK4, CCDC82, ANKLE2, PFDN5, CCNB2, SMARCA4, ARC, FHL2, LRRC42, RTF1, DLGAP5, PSTPIP1, TPRKB, ZFYVE16, ARHGEF6, CKAP2, VPS37B, RFTN1, CD3G, SEC23A, WFS1, MOB3A, NAMPT, EEPD1, RNF126, WIPF1, RANGRF, GATA1, TCN1, RPS25, NCOR2, PGM2, TYROBP, PRDX2, DCAF5, SUN1, KLC3, MIF4GD, REEP4, RUVBL2, RRP7A, DMPK, UBR4, STK17A, CISD1, VDAC2, MED27, KIZ, MYLK, SLC10A4, MATN1, CDC123, PYHIN1, TTLL5, ASH1L, FIRRM, CYP2U1, WDHD1, LGALS9, ZMYM3, PAK1IP1, EML1, MTERF2, MRPS7, S100A6, C17orf113, IKBKE, TIPIN, MPO, TXNIP, TLR2, KASH5, COQ8B, PRC1, AARS1, DTX3L, TMEM184C, PPM1A, RALGPS2, GALNT5, PHYH, ITGA6, FCER1G, MPPE1, NT5C, CREG1, E2F8, CEP250, FEN1, MS4A1, ABHD14B, KLHL22, SIN3A, CEP135, POMK, PCBD2, PSMB3, ARL3, TTC21B, NEDD1, ABR, FARSB, SLC25A37, TMEM39A, PSMF1, MYEF2, SLFN13, CLEC5A, CCDC18, IPO4, CCND3, MIMS1, LRRC8C, MED24, KANSL1, DCP1B, PYCR1, GDAP1, ZNF318, LIX1L, TRIM9, FAM76A, NME1, SLC35A4, FAM107B, ERAL1, THEMIS, RAB3D, DHPS, TTI1, ARID4B, GGA2, MAOA, PPP2R2A, HGS, EPHX2, TTC27, DNPH1, ZNF292, AHCY, AMDHD2, IKZF1, CNBP, VAV3, DESI1, DYNC1LI2, CMYA5, SLFN11, UBA6, OBI1, PLXNA1, IFT43, GYPA, DNAAF10, ZNF106, MPDU1, MAPKAPK3, FPR1, CDC37L1, LYL1, SDC4, SLC15A4, UTRN, SLC25A24, SMAD5, BCAM, TOMM34, ATAD5, UPP1, STK4, TBCE, HSPA1L, COPRS, GMFG, ATIC, TMEM164, H2AX, MTAP, BTG3, CTSB, CSE1L, DNAJC15, PUM1, POLE2, LIG1, LSM5, HDDC2, NUDT22, PROSER1, RAB31, PTPN12, SAMHD1, PLBD1, TRIO, CCNE1, ELANE, KIF2C, KPNA2, ENDOG, EVL, ZAP70, TEPSIN, GABARAPL1, PRDX5, SKA2, LPCAT1, CORO1A, TSSC4, POLE, SLC2A4, WASF2, ENDOV, ALAS2, CHAF1B, SS18L2, PPP2R5A, PRRC1, STMN1, ODF2, LPIN2, ANP32B, DCN, CDK2, QTGAL, PPP5C, TELO2, SLBP, JUNB, LSM2, RIN3, CCDC61, RGS19, GFM1, FNBP1, XPO4, POLD4, PECAM1, PREP, FPGS, SNED1, DOCK2, TFAP4, UTP11, NCOA2, INSIG2, PFKL, HSPA9, MPP1, PAICS, DOLK, HDAC6, RPS6KA5, PRDX3, RANBP1, TCF12, SLAMF6, GALE, TK1, CD93, TPM4, RRP9, NCF1, VBP1, AGO1, SCAPER, SLC25A11, CDC20, SERINC1, KCMF1, NDRG3, COPS6, TYW1, TYK2, UGCG, NCAPD3, NOLC1, PCDH12, TMEM63A, HVCN1, MTERF1, BIN1, CARM1, HMGA1, EEF2K, TUBG1, PGGT1B, NAXD, PALM2AKAP2, PPP4R1, CDK2AP1, CCNB1, ERAP2, KRAS, COQ10B, PRMT5, KLHL8, SLC1A4, CCDC87, CAPG, TOR4A, ADPRM, FOXRED2, ARPC1B, DCAF8, PEPD, BCL2L12, NPEPPS, GCLC, BMS1, CKAP4, RRM2, OLR1, DEF6, ATP6V1B2, C5orf15, TBC1D10A, METTL21A, GPCPD1, ARPC5, OSBPL6, UBQLN4, MGAT3, RAB39B, CTPS1, KCNH2, ACLY, BCOR, TOMM5, MCPH1, PRDX6, ZNF22, NSD2, PDE7A, GPR107, BPI, TGFBR1, SP140, CBLB, EIF4ENIF1, RPL26L1, ZNF776, LPCAT2, ETS1, ZWINT, STXBP4, SHQ1, NOL8, ADNP, POLD3, RAB5A, ZSCAN16, WWP2, TRABD, BRI3BP, HGH1, KIF18B, TANGO6, TBC1D7, LDB1, TMEM70, DDX3X, VARS1, POLR2G, PRKCB, RNF138, PSMD3, MYO1F, RNF146, STAT4, LRWD1, KDM6A, SENP8, MAPDA, XYLB, CHEK1, UBA5, SETD2, TXNL1, BBC3, GIMAP7, NUP155, WDR36, LSM6, ATRN, DENND2B, POLR2D, MARCKS, YIPF2, SMTN, GRN, TMUB2, ACOT9, HPS6, HERC5, SEPTIN9, CTSS, GFI1B, TMEM181, SERPINB9, PYCR3, CEACAM1, PCBD1, GMNN, PTPN22, DNAJC9, MEGF9, TADA1, MAPK7, TRIAP1, ALAS1, PARP14, ING2, NHERF1, TTF2, CD300LF, LBH, CD6, POLE3, TNS3, ENOX2, CCDC121, PIGH, CTSG, CLPX, TMEM259, QRICH1, REM2, DSTN, CBX1, TMEM98, TRPT1, ZC3H12D, KIFC1, MYC, CD84, KIF21B, ANP32E, VRK2, CBX5, ENG, PIN4, NEDD4L, PDCD6IP, CTH, LTF, GBP5, SRFBP1, RAB3A, TATDN1
Column: can-23-3038_data_s3_suppsd3.xlsx-RNA-Prot_integration_RS-Gene_Name

Genes (208): DDX3X, TXNL1, GCC2, IL6ST, CEP78, PSMD4, HIVEP2, MORC3, OSBPL2, PUM1, MPDU1, NDC80, ARHGEF6, MYO5A, SLC25A17, MAD2L2, PPM1A, EIF2S3, MBNL2, RRP7A, AMDHD2, CARM1, C18orf54, NCOA2, FHDC1, SLC25A37, MPP1, CHD8, SNX16, CHAC2, DCAF11, WASHC2A, TM2D3, WASHC2C, KIF20A, BAZ2A, ARID4B, DLGAP5, ISCU, PPP2R2A, PBRM1, XPOT, AKAP9, GMPR, SMARCA4, SEMA4D, MCOLN1, ZMYM2, PTMS, IST1, LAIR1, REEP4, TRIM58, RNF10, WDR48, BIN2, NSD3, PNPLA2, CSDE1, RAD23A, PHF21A, DCAF8, NT5C, UBR4, UBAP2, SLC2A4, RO60, FNBP1L, SLC22A5, SLC66A2, TRPC4AP, CD55, DDIT3, RSRP1, ATG14, ECT2, STK38L, NUF2, CCDC82, BCL2L1, CD36, ATF6, UBQLN1, MED16, PCNA, HELLS, TRIM37, WASHC4, KANSL3, RFC1, COQ10B, NCOA4, SERINC1, CTSB, ARF4, TMOD1, KDM3A, WIPI2, CCDC88A, MED1, ATP6V1B2, ZBED6, CCS, DCP1B, SLC25A39, GCLC, PSMD7, BAZ2B, RHAG, GOLGA2, SCLT1, MIS18BP1, PSMA3, ATP5F1B, ERAL1, SPTA1, NOL8, ARFGAP2, ZC3HAV1, TALDO1, PPME1, EDEM3, ADIPOR1, SLC2A1, ATG4A, RTCA, BLVRB, SEC14L1, HERPUD2, PIGH, PXK, EIF4A2, RFWD3, EEF2, NARF, EIF2AK1, PSAP, PLEKHA1, SLC25A3, ANP32B, CD46, MFSD2B, RUNDC3A, SKP1, STK17B, ABCC4, MLXIP, EMC9, USP21, PFDN5, FOXO3, CENPF, ANP32E, TACC3, BROX, FOXP1, BICD2, RIF1, HSPA9, NEK7, ABTB1, TMPO, UBE2H, PNP, HLTF, DMTN, RCOR3, ELL, ZNF106, SEPTIN6, MAN2C1, MED25, CNBP, LIG1, TMEM259, FBXO30, CEP76, MAP2K4, JMJD1C, SERPINB8, BCL2L13, VRK2, RPS25, SETD2, ZFYVE1, HPS1, GPCPD1, PA2G4, ALAS2, CA1, WDR19, RTF1, NAPB, TTC21B, BTG3, STX2, FBXO7, KDM6A, GKAP1, CEP135, CREBRF, TCEA1, ITGA6, ZNF746, LPIN2, CCDC18, SLC22A16, YY1AP1
Column: can-23-3038_data_s3_suppsd3.xlsx-RNA-Prot-AS_integration_RS-Gene_Name

Genes (124): TNK2, TRPC4AP, WDR90, AP2A2, DENND4B, SEC62, RABEP1, CYB5R1, NBPF10, RIF1, TAF1D, RNF111, ABHD5, YPEL4, SAFB, SLC36A4, PSEN1, MICU1, ORC4, TRIP4, GOLGA2, CEP290, SLC2A4RG, ILKAP, DRG2, SEPTIN6, CCDC82, MACIR, CRBN, SNAP23, RPS25, EOLA2, SERBP1, KMT5A, SAFB2, ABHD4, NFAT5, SLC36A1, RBM3, RPS9, ELF2, WDR73, SEPTIN2, ANKRD36, CROCC, BAZ2A, CSNK2A1, EIF4A3, BRD4, MAN2C1, IKZF5, SECISBP2L, ATG14, TMEM175, DLST, MICALL2, MED16, CCDC88B, CRACR2A, CLK2, DDX39A, DNAJC10, LRIF1, CELF1, C18orf54, AP5Z1, LEF1, RPL41, GRHL1, KIAA0232, UROD, MED17, CAPRIN2, PPP2R2D, HNRNPH1, SSRP1, PHOSPHO1, APBB3, FBXW7, ZNF124, QSOX2, EIF2S3, DDIT3, CENPN, RGS1, PCNX1, PPM1A, MAD2L2, ARHGEF7, EPS15, TTC31, RWDD4, SLC66A3, LZTS3, PSMD6, SELENOP, PUM1, TBC1D15, DDX3X, DMTF1, B3GALNT1, CD46, POLG, STK11, PABIR2, PLEKHA1, SFSWAP, LRRC23, DCAF11, MFSD2B, RPL4, GPATCH11, ETFA, BRD9, CRTC2, DCAF13, ARRB2, PSME2, RBM18, ULK1, FYN, L3MBTL4, NMT1, ARMC8
Column: can-23-3038_data_s3_suppsd3.xlsx-RNA-Prot-AS_integration_RS-ABHD18

Genes (363): DAP3, ANKRD11, VAMP7, ELOF1, AKAP9, POFUT2, SEL1L, INTS1, NDUFV3, ANKZF1, JMJD1C, DHX40, FMR1, CNBP, GAK, ITSN2, HECTD1, OBSCN, CCDC18, HELZ, RLIG1, MTMR14, YBX3, GUK1, AKAP8L, STUB1, ASCC2, ZNF326, UBE2D3, WAC, SEC14L1, CRAMP1, ASXL1, RIOK3, MAP3K7, ERCC5, FOXP1, NR3C1, TLK2, PPP2R2D, TRPC4AP, ERBIN, CLIP1, PER1, SNX5, CLK4, EPSTI1, EHBP1L1, TTC21B, NARF, ARID1B, SQSTM1, TIAL1, TRIP11, KIAA1191, SLU7, ZDHHC2, MTHFD2, FBXW11, PCMTD2, STXBP2, KDM6A, TMEM59, ANKRD9, PAN3, CALCOCO2, NCOR1, OGA, DDX49, BAZ2A, CAPRIN2, PET100, GSTK1, CTDP1, CHMP1A, ZER1, MAU2, AFF4, EP300, GRSF1, SAFB2, SCAF8, SMAD4, UBR3, TCEANC, GGA3, SYVN1, FDFT1, OXR1, HERPUD2, CRBN, HM13, SDHA, IRF9, SCYL1, DCAF13, TIMM17B, KLF3, FAM50A, LRIF1, UCKL1, UBR2, UNC45A, SNX1, CRNKL1, WASHC2C, IRF3, NXF1, CDYL, MTMR10, RANBP10, BSG, KDM5C, MAEA, ARHGAP17, PPM1D, CD44, ARHGEF12, MACO1, USP15, UBAP2, DDX6, GCC2, UBAP1, WASHC2A, KDM7A, WDR19, DNAJB6, TSPAN14, EZH1, INTS11, KMT5B, ST6GALNAC4, ARID4A, PRPF8, YIPF4, NACA, SECISBP2, BAG1, NRBP1, KDM5B, TUBE1, ZNF598, FBXO42, KIAA0232, YJU2B, CRTC2, PLEKHM1, GCDH, NECAP2, ARFGAP2, GPBP1, HBP1, RMC1, CCDC186, TUT7, STAG2, RANBP9, KANSL1, RACK1, CHPT1, POLL, ULK1, TMEM131L, NCOA7, KMT2A, MED13L, MORC3, NUDT4, TM2D3, MAN2A2, XRN1, LENG8, SELENOP, MED25, RBM39, SMG7, TFRC, OSBPL2, NDFIP1, RBM38, RBM6, FNBP4, SESN1, MDM2, FCHO2, MECP2, RIPOR3, WTAP, BAG6, PCBP2, C9orf78, RSRC2, CLASRP, NSD3, OXA1L, ATF6, NBR1, NIPBL, BRD2, USP42, AP1G1, SAFB, TNRC6A, KMT2E, SHARPIN, TBC1D15, RGCC, ARHGEF7, KDM3A, STRADB, KAT6A, CSGALNACT2, MARK3, TOR1AIP2, WDR6, ABCB7, TNIP1, PLEKHB2, NELFCD, PLEKHM2, SRSF3, MAST3, XPR1, STXBP3, NCOA2, USP3, CEP68, ARRB2, SLC25A38, FLCN, MXI1, CCNL2, ARIH1, ILRUN, MEF2A, N4BP2L2, RRP12, PRRC2C, ATAD2B, BRAF, BAX, CIRBP, STX18, CLK1, WDR48, ZFAND2B, RICTOR, FAM3A, USP21, PUM1, AUH, HSP90AB1, CUX1, PIKFYVE, VTI1B, ATF2, SCLT1, VPS28, ACSF3, FAS, VPS13B, STK17B, RBM33, CALCOCO1, TMUB2, DDX3X, KHDC4, UIMC1, ELL, MED16, ZSWIM8, NR1H2, PLOD3, CDK11A, MAN1A1, FUNDC1, FKBP8, GPBP1L1, TBC1D22B, JMY, MIA2, NEK7, ARID4B, ASCC3, USP7, STRIP1, ELP2, OPTN, UBXN7, MMUT, GOLGA2, SPECC1, PUM2, FXR1, NFE2L2, CTNNAL1, REXO1, AP2A2, SHOC2, SECISBP2L, LAMTOR5, LNX2, MED17, CCNL1, IGF2BP2, AP2A1, PHF21A, DNTTIP2, AMBRA1, PPP3R1, MSI2, ZRANB1, DNAJC21, DCP1B, DHX34, RCOR3, RAPGEF2, SKIC2, YY1AP1, BRD8, EIF2AK1, TXNDC16, MLXIP, YTHDC1, FOXJ3, CAMLG, NFU1, TSC1, ZFAND5, BRD4, MAP4K4, ATG2A, GRAP2, STAT6, SRSF11, FAM193B, UBE2B, WASHC4, KANSL3, ATG13, PCMTD1, KCNN4, PHF3, DENND4A, DPH1, FBXW7, ATG2B, SLC38A5, ABI1, TMBIM1, RNF19A, SLC9D1, BAZ2B, ZMYM2, PPP2R2A, TMEM242, TCF3, RETREG2, CPNE1, SETD2, RBM5, SLC7A5
Column: can-23-3038_data_s3_suppsd3.xlsx-Predicted_NMD_Analysis-Gene_Name

Paper: PMC10790130
